Paper: PMC13699707
Gene lists read by software from the paper's tables and supplementary files (Rummagene). Names were converted to human gene symbols, whatever the organism studied; row order is not kept.

Column: v1.xml-Table_2-Gene
Genes (15): BAG3 DES DSC2 DSG2 DSP FLNC MYBPC3 PKP2 PLN RBM20 SCN5A TNNT2 TPM1 TTN TTR

Column: mmc1.pdf-0-Gene
Genes (13): ABCC9 ACTC1 ACTN2 ACVR1 ADAM17 ADAMTS19 ALPK3 ANKRD1 BAG3 BCL9 BMP10 BMPR2 CACNA1C

Column: mmc1.pdf-1-CACNA1C
Genes (14): CALM1 CALM2 CALM3 CASZ1 CAV3 CDH2 CHRD CRELD1 CRIPTO CSRP3 CTF1 CTNNA3 DES DSC2

Column: mmc1.pdf-2-DSG2
Genes (16): DSG2 DSP DTNA ETS1 EYA4 FBLN2 FGF8 FHOD3 FLNC GATA4 GATAD1 GJA1 HAND1 HAND2 HAS2 HEY2

Column: mmc1.pdf-3-ILK
Genes (17): IRX4 ISL1 JPH2 KCNE1 KCNH2 KCNJ2 KCNQ1 KDM5A KIF20A KLF10 KLF13 KLHL24 LAMA4 LAMP2 LDB3 LMNA MED13L

Column: mmc1.pdf-4-MESP1
Genes (8): MYBPC3 MYH11 MYH6 MYH7 MYL2 MYL3 MYPN NEBL

Column: mmc1.pdf-14-PRKAG2
Genes (12): PRKD1 PSEN2 RBFOX2 RBM20 RNF40 ROBO1 ROCK2 RPS6KB1 RYR2 SCN5A SGCD SLC25A4

Column: mmc1.pdf-25-TNNT2
Genes (12): TNNT2 TPM1 TRDN TRIM63 TTN TTR USP34 USP44 VCL VEGFA WDR5 ZFPM1

Column: mmc1.pdf-318-Gene
Genes (5): KCNQ1 LMNA NEXN OBSCN TGFB3
